Source: Rummagene, which extracts columns of genes from supplementary tables. Genes are given as human symbols even where the study used another organism, and not in the table's order.

Genes (6): CD27, SELL, IL2, CCR6, IL17A, CXCR3
Column: fimmu-08-01939.nxml--Cell-surface_markers_cytokines
Caption: markers used for phenotypical characterization of Tc1 and Tc17 cells are shown in Table **2**  Phenotypic characterization of CD8+ Tc1 and Tc17 cell subtypesCCR6CXCR3CD62LCD27KLRG-1IFN-γTNF-αIL-2GM-CSFIL-17

Paper: PMC5766637
